Paper: PMC4322438
Source: Rummagene, which extracts columns of genes from supplementary tables. Genes are given as human symbols even where the study used another organism, and not in the table's order.

Column: 13742_2014_56_MOESM5_ESM.xlsx-Sheet1-Unnamed_1
Caption: two penguin lineages on several genes involved in phototransduction (CODEML branch-site model, Additional file **5**)  Additional file 5: Table S3: Phototransduction-related genes that exhibit positive selection in Adélie and emperor penguin lineages. “#species” indicates the number of avian species used for analysis. P-values were calculated by likelihood-ratio test based on the results of modified model A (alternative model) and corresponding null model (fixed ω=1). (XLSX 11 KB)
Genes (6): CNGB1 CRB1 CRY2 MYO3A MYO3B UACA

Column: 13742_2014_56_MOESM22_ESM.xlsx-Sheet1-Unnamed_1
Caption: process, we found six, two, and three candidate genes with high confidence (Additional file **22**)  Additional file 22: Table S18: Lipid-related genes with accelerated dN/dS in Adélie, emperor, or the ancestral lineages, predicted by PAML branch models. “#species” indicates the number of avian species used for analysis. P-values were calculated by likelihood-ratio test based on the results of one-ratio model (null) and two-ratio model (alternative). (XLSX 11 KB)
Genes (7): ACAD11 ACSL1 FADS6 PLA2G7 PLCG1 PTDSS1 PTGS2
